Paper: PMC4790538
Gene lists read by software from the paper's tables and supplementary files (Rummagene). Names were converted to human gene symbols, whatever the organism studied; row order is not kept.

Column: bctt-8-029.nxml--Gene
Caption: RACGAP1, RFC4, RRM2, and SCUBE2 are utilized in two or more of the profiles (**Table 2**)  Genes utilized in two or more prognostic multigene expression profiles as indicated by XBAG1BCL2BIRC5CCNB1aCENPAaCMC2DIAPH3ERBB2ESR1GRB7MELKaMKI67MMP11MYBL2aNDC80ORC6aPGRRACGAP1RFC4RRM2SCUBE2
Genes (16): PGR, RRM2, GRB7, NDC80, BAG1, BIRC5, DIAPH3, MKI67, MMP11, ESR1, BCL2, RACGAP1, CMC2, SCUBE2, RFC4, ERBB2
